Paper: PMC9305740
Gene lists read by software from the paper's tables and supplementary files (Rummagene). Names were converted to human gene symbols, whatever the organism studied; row order is not kept.

Column: APA-111-961.nxml--Unnamed_0
Caption: data to reduce the number of dimensions spanned by all of the proteins (Figure **2**)  Protein alterations predicting outcome following perinatal asphyxiaanalyteSNCBATP6V1G2NSEALDOCSPTAN1PRRT2SLC12A5RTN1SV2AARPP21DSCAMAMER2MBPTTC9BNPTX1AQP4CNTNAP4MOGCASKIN1C5CFBVCAM1ACVR1RPH3AGAP43MEPEHSPA4
Genes (27): ARPP21 SV2A HSPA4 VCAM1 ENO2 RPH3A CASKIN1 CNTNAP4 RTN1 SPTAN1 DSCAM ALDOC CFB ACVR1 AMER2 MEPE TTC9B AQP4 MOG ATP6V1G2 NPTX1 PRRT2 SLC12A5 MBP C5 GAP43 SNCB

Column: APA-111-961-s004.docx-0-Analyte
Caption: loadings onto a line of best fit of the centroids are outlined in Table **S3**  Table S3  Click here for additional data file
Genes (45): RPH3A BCAN SLC12A5 PRRT2 GDAP1L1 STX3 SV2A AQP4 RASL10A MASP2 MBP GAP43 SPTAN1 C9 ATP6V1G2 C5 ARPP21 NPTX1 SPP1 CNTNAP4 CFB GFAP SNCB MEPE VCAM1 CASKIN1 SLC32A1 OLIG1 FCN2 S100B AMER2 DSCAM NETO1 SYT11 ALDOC ACVR1 TTC9B HSPA4 RTN1 LDHA MOG ENO2 NCAN PCDHGC5 SLC39A12

Column: APA-111-961-s002.docx-0-Gene_Name
Caption: selected from the Human Protein Atlas (Science for Life Laboratory, Stockholm, Sweden) 13 (Table **S1**)  Table S1  Click here for additional data file
Genes (173): FRMPD4 CCL18 IL6 NRXN1 KCNJ9 ALDOC KCNC1 LDHA CLEC7A GRIN2A DIRAS2 GFAP TMEM132D SV2A MOG NEFL HTR2C BAALC CFB GPR26 IFNG SLC17A6 SLC17A7 OPALIN VEGFA RTN1 SEZ6 GPM6B AVP C2orf80 CACNG3 NTSR2 FCN2 TUBB1 ENO2 IL4 PCDHA5 APP TNF BCAN KCNV1 TTC9B NCAN CAMK2G SNCB PCDHGB1 APC2 FAM181B TMEM151A CREG2 ERC2 NEUROD2 GABRB2 GRIN1 STMN4 C11orf87 PTPRD C1QB NEFH VCAM1 HRH3 MASP2 IL1A KIF5A HSPA4 GABRA5 S100B DLL3 LRTM2 SYT11 SPTAN1 ERMN HAPLN2 SYT1 C1QA IL12A TGFB1 IL1B KIF3C FCN1 FEZF2 NEUROD6 BTBD17 TMEM59L TBR1 CACNG8 ACVR1 SLC32A1 KCNQ3 NETO1 OLFM1 TPH1 CASKIN1 MEPE RPH3A FABP7 GPM6A SPTBN1 POU3F2 IL10 GRIA2 GALNT17 SYN1 GABRA1 TNNT2 HTR2A GRM3 ARPP21 ATP6V1G2 C1QL2 PACSIN1 PRRT2 TNNI2 VXN GABRG1 HIF1A MBP TGFB2 GRM1 CXCL1 RASL10A ELAVL3 SLC1A2 ACVR1C MCHR2 GPR37L1 JPH3 PCDHGC5 MAPT HPCA VWC2L OPCML GDAP1L1 SOX11 MMP9 KCNF1 PNMA2 PTPN5 LHFPL3 KCNA1 TRIM9 FCN3 AK5 VEGFC SLITRK1 DSCAM SLC12A5 AQP4 SLC35F1 OLIG2 AMER2 SCN2A CNTNAP4 NKAIN2 ZDHHC22 SLC39A12 CSPG5 VSTM2B SPP1 C5 MASP1 GAP43 CHRNB2 CFI PDYN LRRTM4 C9 STX3 SLC4A10 VEGFB KLK6 OLIG1 HIF3A
